Gene lists read by software from the paper's tables and supplementary files (Rummagene). Names were converted to human gene symbols, whatever the organism studied; row order is not kept.

Genes (487): HTR3D, NDUFA10, NDUFS5, HEMK2, NOC2L, PCCA, NSDHL, BCAT1, NDUFB11, PUS1, MAN1B1, PLCE1, SI, GUSB, CA4, MVK, SORD, CHST13, DOT1L, SHMT2, ALDH1A2, PLAAT3, PHGDH, BCAT2, KMT5A, SMYD1, ASRGL1, NSUN2, DLST, SMARCAD1, NDUFAF8, TAF9B, MUTYH, ABAT, GLYR1, LARS2, UGT1A10, DUOX1, PTGIS, ARG2, BCKDHA, ADSL, MMADHC, RNF40, ING3, LARS1, GATAD2A, DAGLA, GCLM, FN3K, NT5C3B, UQCRH, REXO2, PNPLA6, PFKL, GANAB, NDUFS6, HSD17B4, TFB2M, SIRT1, FASN, INPP5D, ITGAV, PGK1, SPTLC2, GFPT1, VPS29, PHKB, NUDT21, COX5B, ITPA, DNMT1, RCOR1, HMGA2, PIGN, AMD1, ACO2, KARS1, MTHFD1, HDAC6, PRPS1, OGT, HADHA, TXNDC5, RARS1, ALDH18A1, BRD8, OTC, HUWE1, USP9X, REXO4, GART, PLCB1, ARG1, SOD1, SUCLA2, UCKL1, AASS, OBSCN, KDM1A, POR, MAGT1, PDHA1, NUDT12, ACBD7, AGPS, DLAT, TPI1, ELOVL4, PYCR2, KDM5B, NDUFAF2, DCXR, MAN2B2, THEM5, PARP1, MAOB, VPS4B, QDPR, UGP2, MPHOSPH8, PHF8, COX7A2, EPHX2, ATAD3B, ADH1C, AQP1, GSTP1, ACAT2, MMUT, DDOST, AKAP8L, FDPS, NDUFS7, UNG, CPA4, SGF29, COQ8B, TARS2, CTNNB1, ALG3, EBPL, MAP3K12, NARS2, NME1, HAGHL, GUCY2D, CARS2, LMF1, NUDT5, UST, LRRK2, IARS2, PAX7, CYP3A4, HCFC1, BAZ1A, PPOX, ALAS1, PGM2, QTGAL, PSAT1, COX7B, SUPT6H, GPHN, ECH1, DPYSL5, GPD2, HSDL1, SEPHS1, ACOT6, ENO1, GCKR, HIBCH, SMAD4, GLO1, SET, SMS, RPA2, ALDH1L2, EP300, CPT1B, TRMT6, NAGK, FMO3, IDH3A, USP22, NDUFS3, ABHD11, RLF, VAT1L, KDM3B, USP3, DPF2, PRKCA, GOT2, NXN, DBI, SUCLG2, GSS, MOV10L1, GSTA2, TK1, OXCT1, APOBEC3G, ETFA, NDUFA5, ENOX2, ALDH9A1, WDR82, COXFA4, IARS1, PDHB, SV2B, CYP7A1, RRM1, MTR, NUDT3, HPRT1, PYGO2, SUPT7L, PYGL, ASNS, EPHX4, NDUFB6, TFAM, ACP3, TAF10, PTGR1, PTEN, DHCR24, PPIF, PPAT, ACAA1, CYB5R3, LMNA, DGAT1, JMJD8, METTL17, COX8A, ACP2, PLB1, ANGPTL4, SCARB1, UAP1, TALDO1, CAT, CDC73, PNPT1, FABP6, IDH3B, JADE3, LACTB2, MEN1, CUL4B, PIGQ, TXNDC9, PRDX6, MBOAT2, ACAT1, BCL6, CYC1, GPX4, TXNRD1, OSBPL11, ACE, MSR1, DDB1, SDHB, GSR, PIGK, PLA2G4F, BCOR, SNW1, ALG12, SYNJ2, POFUT1, GNS, FH, SETD1B, ACO1, CBX8, ENDOG, PIK3C3, AQP4, CA8, KDM6A, FMR1, PDE12, MSRB2, OAS3, GUCY2C, PPA2, ECHS1, TYMS, ATRX, EPN1, DARS2, UQCRC2, COX5A, MIER2, IDI1, CTR9, CYP51A1, NT5C3A, STAT5A, SREBF2, PRMT3, UBE2N, PLOD3, ODC1, CNDP2, NUDT9, PDSS1, NDUFV2, COX15, ITPR1, PCGF6, PAICS, ASXL1, SART3, NAMPT, PFKM, PFKP, PIR, AGL, FKBP15, SMNDC1, GFI1, PRDM16, TTYH3, FKBP4, PHYH, PLCB3, ATAD3A, SUMF1, SAT2, SIRT7, PRIM1, SREBF1, WAC, BLVRA, AFG3L2, BSCL2, CYP26B1, SMOX, FUBP3, PUS7, TKTL1, IDH1, VAT1, ALDH1A3, APEH, CYB561, GMPS, GPAT2, KAT7, METTL14, BRPF3, TNFRSF1A, NUDT14, MAP3K7, ALPI, DERA, CCNA2, SIN3B, PHF10, LDHB, GM2A, APOO, EZH2, TARS1, MBOAT1, UGT3A2, ADH5, OXA1L, EHMT1, RRM2, PAPSS2, MBD3, OAT, ACLY, TIGAR, PARK7, LTA4H, GCSH, P4HB, RTN4IP1, FAAH2, MACROH2A1, NNT, RTF1, FUCA1, PRMT5, GLOD4, UGT1A1, CS, COX6C, AHCY, NDUFA1, NDUFA8, NTPCR, BAZ1B, COX20, TRIM28, NPC1, CMBL, UQCRB, VPS4A, ACOT7, PGAM1, CERS2, GTF3C4, HADH, FLAD1, PGD, PNPO, ALDH7A1, PHOSPHO1, QSOX1, AMPD2, ERI1, TADA3, IDH3G, AHCYL2, GAPDH, PRDX3, SIN3A, NIBAN2, PANK3, DHRS2, RPA1, CYP4F11, GLA, PPA1, RNF8, PIK3C2G, ATIC, COQ10A, PMM2, PLOD1, MAT2B, HSD17B10, ACSM4, NAT10, PAOX, DR1, CTBP1, PIK3R4, NDUFV1, PDE9A, DCAF1, AKR1C2, APRT, SDHA, PKM, PDE4B, IDE, NME7, MORF4L1, NAA40, EDEM2, GALNT6, HMBS, HDAC10, INSIG2, CTCF, GATA2, RUVBL1, PLCG1, DPYSL2, BRD4, MEAF6, WARS2, WBP2, SNCA, SARS2, KEAP1, RRM2B, AURKA, CAD, ST8SIA1, UPP1, GLS, MTHFD1L, LEO1, LPGAT1
Column: supp_gr.261503.120_Supplemental_Tables.xlsx-Supplemental_Table_S3-Unnamed_4
Caption: Supplemental Material

Genes (291): NDUFA8, NDUFA1, JADE3, IDH3B, CPA4, PHF10, PIR, NUDT12, NT5C3B, DLST, AHCYL2, RUVBL1, SMS, PGAM1, COQ10A, RPA2, NDUFA5, AFG3L2, BRPF3, TADA3, TAF10, CYB561, SPTLC2, GCKR, GAPDH, VPS4B, SCARB1, DHCR24, TXNRD1, NAMPT, MAT2B, ACBD7, DR1, KDM3B, PYGO2, GTF3C4, KDM1A, PDHB, ARG2, CTBP1, PRDX3, RRM2B, FUBP3, SMNDC1, PNPO, COX7A2, TAF9B, PYGL, MOV10L1, USP9X, GFPT1, COX6C, DLAT, UBE2N, CTNNB1, TXNDC5, NUDT14, APOO, PNPT1, ALAS1, IARS1, NSUN2, OGT, AKAP8L, CTR9, FMR1, PRDX6, HIBCH, CYP51A1, SUCLA2, BAZ1A, EDEM2, CDC73, SHMT2, CNDP2, ATAD3A, FASN, FH, PRPS1, FN3K, DDOST, ACLY, GPD2, PKM, PARK7, COX15, SDHA, PRMT3, GATAD2A, ITGAV, ITPA, LDHB, ECHS1, IDH1, NDUFAF8, LMNA, BAZ1B, PRIM1, NNT, ABAT, CS, HSD17B10, RCOR1, OXCT1, FMO3, PDSS1, ING3, GSR, IARS2, MBD3, CA4, PDHA1, TALDO1, GMPS, KMT5A, CYB5R3, PHF8, NDUFS7, SUPT7L, GLYR1, EHMT1, DAGLA, TIGAR, DPYSL5, DNMT1, CUL4B, BRD8, MBOAT2, ALDH7A1, SREBF2, APRT, UPP1, NDUFV2, SNCA, OAS3, PLCB1, HCFC1, OSBPL11, PFKP, GLS, DOT1L, RLF, PPA1, UGT3A2, NOC2L, MMUT, RTF1, BLVRA, MAP3K12, BCAT1, TRIM28, PSAT1, GUSB, CERS2, ASNS, MEAF6, ARG1, WARS2, ALDH18A1, ACO2, PPAT, HPRT1, ACAA1, SDHB, TARS1, GLA, IDE, CHST13, HMGA2, NT5C3A, DPF2, SNW1, NUDT5, NME1, VPS4A, NDUFB6, NAA40, DARS2, ECH1, UCKL1, SET, PYCR2, BCAT2, METTL14, POR, AGL, ATAD3B, PDE12, NDUFAF2, NDUFA10, MAP3K7, DBI, PFKL, CAT, POFUT1, AURKA, HAGHL, MTHFD1, ACOT7, PLCE1, OXA1L, CA8, GLOD4, UQCRC2, NIBAN2, SMOX, ANGPTL4, GANAB, ERI1, KDM6A, MMADHC, IDH3A, PCGF6, MAOB, COX8A, ALPI, HUWE1, MSR1, AKR1C2, SMAD4, MORF4L1, NXN, SUPT6H, PAICS, GSS, SORD, RNF40, EZH2, OAT, HADHA, CTCF, DPYSL2, ALDH1A3, BCL6, FAAH2, KARS1, JMJD8, RPA1, MACROH2A1, PPA2, WDR82, PRMT5, DERA, LTA4H, SOD1, RRM1, PLOD3, NDUFS6, TYMS, DDB1, CBX8, COXFA4, VAT1, ENO1, P4HB, ATRX, STAT5A, RNF8, PLCG1, SEPHS1, PLCB3, HADH, USP22, MEN1, GLO1, CARS2, AHCY, PCCA, QDPR, LEO1, GPX4, LARS2, NDUFS5, PHGDH, ATIC, TXNDC9, ASRGL1, PPIF, RRM2, SGF29, HEMK2, IDI1, SREBF1, ABHD11, ALDH9A1, PLOD1, GCSH, GCLM, ACAT1, MTR, HDAC6
Column: supp_gr.261503.120_Supplemental_Tables.xlsx-Supplemental_Table_S3-Unnamed_11
Caption: Supplemental Material

Genes (71): PUS1, ALDH7A1, RRM1, ITPA, NXN, GPT2, FKBP4, MEAF6, GCSH, IDH1, ACTL6A, MDH2, PSAP, FBXL12, SAT2, GLS, DPYSL2, RRP12, GFPT1, LARS1, TXN2, CAD, PTEN, USP9X, OSBPL8, ATIC, NT5C3B, GLYR1, QARS1, FUBP3, SHBG, HADH, TENM2, PGAM1, ZNF431, NAT10, ATAD3A, COX7B, OXCT1, FASN, SDHA, UQCRB, SAP30, PDHB, TK1, FMR1, PCM1, PYGL, PRIM1, BRMS1, DBI, CUL4B, IARS2, IDH3B, STK10, UQCRH, MRPS18B, TARS1, ARG2, BPNT1, ECHS1, ESS2, FKBP3, USP22, SELENOI, TXNDC5, CNDP2, ADH5, LARS2, LRRK2, PRDX3
Column: supp_gr.261503.120_Supplemental_Tables.xlsx-Supplementary_Table_S4-Supplemental_Table_S4_Summary_of_results_from_the_genomic_GFP_integration_site_analysis
Caption: Supplemental Material

Genes (70): RRP12, NT5C3B, SHBG, DBI, NAT10, USP22, GLS, SAP30, PRIM1, PYGL, ATAD3A, OXCT1, TARS1, PDHB, MRPS18B, BPNT1, ESS2, COX7B, ARG2, CAD, SDHA, TXN2, FBXL12, PGAM1, GCSH, RRM1, GFPT1, BRMS1, CUL4B, ZNF431, TXNDC5, CNDP2, UQCRH, TK1, OSBPL8, ADH5, FUBP3, LARS1, ALDH7A1, FKBP3, HADH, STK10, UQCRB, ACTL6A, ECHS1, IDH1, GPT2, GLYR1, FMR1, SAT2, SELENOI, LRRK2, IARS2, IDH3B, USP9X, PUS1, FASN, PRDX3, ITPA, PCM1, DPYSL2, MDH2, TENM2, PTEN, NXN, MEAF6, LARS2, FKBP4, PSAP, ATIC
Column: supp_gr.261503.120_Supplemental_Tables.xlsx-Supplementary_Table_S4-Unnamed_1
Caption: Supplemental Material

Genes (65): PPA2, SREBF1, DARS2, GLS, CS, ALDH18A1, GFPT1, HADH, NT5C3B, DPYSL2, FKBP3, ATIC, ANGPTL4, PSAT1, GCSH, CUL4B, PKD1, SELENOI, SDHA, SART3, PRDX3, ENDOG, PRIM1, KMT2B, USP9X, PUS7, MBOAT2, FUBP3, MDH2, ARG2, SAT2, GLYR1, KMT5A, CAD, ADH1C, SLC49A4, UQCRB, LARS2, CYB5B, NUDT3, EPHX2, EDEM2, NAGK, CNDP2, SIRT7, ITPA, ASXL1, TAF9B, MEAF6, NAT10, PARK7, ATAD3A, LPGAT1, COX7B, ECHS1, PUS1, IARS2, IDH1, FASN, RRM1, PIK3R4, CYP51A1, PLA2G4E, ACTL6A, PYGL
Column: supp_gr.261503.120_Supplemental_Tables.xlsx-Supplementary_Table_S4-Unnamed_14
Caption: Supplemental Material

Paper: PMC7706735
